Paper: PMC11284226
Gene lists read by software from the paper's tables and supplementary files (Rummagene). Names were converted to human gene symbols, whatever the organism studied; row order is not kept.

Column: 41531_2024_750_MOESM1_ESM.pdf-0-Receptor_subunit
Genes (16): GRIN2D, GRIA1, GRIN3A, GRIK1, GRIK5, GRIN2B, GRIK4, GRIN3B, GRIN2C, GRIA2, GRIN2A, GRIA3, GRIN1, GRIK3, GRIK2, GRIA4

Column: 41531_2024_750_MOESM1_ESM.pdf-0-Genes_symbol
Genes (12): GRIN3B, GRIN2C, GRIN2A, GRIK1, GRIN3A, GRIN2D, GRIA2, GRIN1, GRIA3, GRIA1, GRIN2B, GRIA4
